Source: Rummagene, which extracts columns of genes from supplementary tables. Genes are given as human symbols even where the study used another organism, and not in the table's order.

Genes (9): HDAC1, HDAC2, HDAC3, HDAC4, HDAC5, HDAC6, HDAC7, HDAC8, HDAC9
Column: tjp0593-1785.nxml--Isoform
Caption: and IIa HDACs in the regulation of cardiac structure and function (see Tables1 and **2**)  Loss- and gain-of-function HDAC mouse modelsHDAC1HDAC2HDAC1/2HDAC3HDAC4HDAC5HDAC6HDAC7HDAC8HDAC9HDAC5/9

Paper: PMC4405742
